Paper: PMC12506332
Gene lists read by software from the paper's tables and supplementary files (Rummagene). Names were converted to human gene symbols, whatever the organism studied; row order is not kept.

Column: 12967_2025_7086_MOESM7_ESM.pdf-1-SH3GLB2
Genes (19): ANGPTL3, C7, CLEC4C, CNTFR, CTSV, DKK3, GRHPR, GSTO1, HEBP1, HTATIP2, MBL2, NUDT2, RGMA, RNPEP, ROR2, SERPINF2, TAPBPL, TCN2, TNC

Column: 12967_2025_7086_MOESM7_ESM.pdf-2-GLCE
Genes (16): ACE, ADAMTS13, CST4, DPEP1, FGFBP3, GLCE, HSP90B1, IGFBP7, MIA, MTHFD1, NCAM1, OLFM1, PLXNC1, PNLIPRP2, SH3BGRL3, TIMP3

Column: 12967_2025_7086_MOESM7_ESM.pdf-3-NCAM1
Genes (18): CD177, CEL, CFHR4, CTRB2, ENPP7, ESAM, FCN2, FCRL3, GMPR, IL36R, KLRB1, NCAM1, PCOLCE2, PLA2R1, SERPINA1, SERPING1, SIGLEC12, SPINT2

Column: 12967_2025_7086_MOESM7_ESM.pdf-4-INHBC
Genes (17): AMY2A, AMY2B, C9, CD14, CLSTN1, CNTNAP2, CRELD1, CRISP2, EPHA4, GOLM1, HTN3, LYVE1, MYOC, PLA2G2A, SERPINA12, ST3GAL6, TSTD1

Column: 12967_2025_7086_MOESM7_ESM.pdf-5-ITIH3
Genes (15): ACP6, ANG, CNTN4, CTSH, CXCL1, FAH, FCGR2B, GALNT16, GSTM1, IDH1, IL27RA, KNG1, LECT2, PCSK9, STARD5

Column: 12967_2025_7086_MOESM7_ESM.pdf-6-LILRA2
Genes (15): APOL3, BPI, CA6, CLEC11A, ENGASE, FLRT3, HHIP, NAGK, PGP, PLXNB2, RETN, SAA4, SCUBE1, SIRPB1, TXNL4B

Column: 12967_2025_7086_MOESM7_ESM.pdf-7-SIRPB1
Genes (17): CA10, CPA4, CRTAC1, ENG, HP, HPGDS, LILRB1, MDGA1, MMP8, NME4, NMRAL1, NPTXR, PDGFRL, PLG, PLTP, PTGR1, TFF1

Column: 12967_2025_7086_MOESM7_ESM.pdf-8-SEZ6L
Genes (18): ART4, CNDP1, CNTN2, COL18A1, EDAR, GLRX2, IL6R, LAMC2, MAN1A2, MATN3, PPIE, PREP, PTGFRN, SEMA3E, SERPINA9, SEZ6L, UNC5B, VNN2

Column: 12967_2025_7086_MOESM7_ESM.pdf-9-CNDP1
Genes (20): ADAM22, ASAH2, BCAM, CCL25, CCL3, COL2A1, COMP, FAM20A, FCER2, GDF15, ICAM1, IGFLR1, IL15RA, LIPN, PAM, REG1A, SIGLEC9, SLITRK5, THBS2, XXYLT1

Column: 12967_2025_7086_MOESM7_ESM.pdf-10-GKN2
Genes (21): ADH5, BTD, CHL1, CPN2, CRYZ, ENPEP, ESM1, FGF2, GPC5, HEXB, MLN, MMAB, MTHFS, OAF, PENK, RNASET2, SCARF1, SEMA3G, SPARCL1, SPOCK3, UBLCP1

Column: 12967_2025_7086_MOESM7_ESM.pdf-11-CPN2
Genes (15): ADAM23, ADIPOQ, ATRN, BTN3A3, C1QC, CD109, CNRIP1, CPQ, FCGR2A, IGLL1, IL16, LUM, MST1, OGN, UCMA

Column: 12967_2025_7086_MOESM7_ESM.pdf-12-GREM1
Genes (20): APCS, CAPN2, CD300C, CHIT1, COL6A2, CTRB1, DPT, DSG2, GREM1, GUSB, IGFBP3, ITPA, LGMN, MRC2, NAGLU, POFUT3, PPIL1, SERPINA10, SMAP1, SWAP70

Column: 12967_2025_7086_MOESM7_ESM.pdf-13-DPT
Genes (22): ANXA11, CDCP1, CHST11, COL15A1, COLEC12, CPB2, CPOX, CYB5D2, DPT, EGFR, FMOD, FRZB, LIFR, NFASC, NID1, NTN4, NTNG1, SPINK6, TAC1, TIMP4, TNFAIP6, UNC5C

Column: 12967_2025_7086_MOESM7_ESM.pdf-14-MANEA
Genes (22): APOF, B4GALT7, CD33, CD48, CFHR1, CNTN1, DCLK1, GCA, GFRA2, GSTZ1, LRPAP1, MANEA, NPPB, PGLYRP1, PMEL, PRSS2, QPCTL, SERPINA3, SERPINB8, SFTPD, STIM1, TREM2

Column: 12967_2025_7086_MOESM7_ESM.pdf-15-PTPRU
Genes (22): ACVRL1, ALKBH3, ATXN3, CDH17, CRTAM, CSF2RB, ESD, GAA, GLTPD2, HSPG2, IL17RA, INHBB, ISOC1, KDR, KLKB1, KREMEN1, LBP, NRP1, PDGFRA, PDGFRB, PLAUR, PLXND1

Column: 12967_2025_7086_MOESM7_ESM.pdf-16-KLK14
Genes (20): BDH2, CAT, CD300A, CHMP2B, COL6A1, DEFB1, EGFLAM, ENTPD5, FAM151A, FUT3, GNLY, GRAMD1C, IL12B, KLK14, PSMB4, PTN, ROBO1, SCGB3A1, SHANK3, SMOC2

Column: 12967_2025_7086_MOESM7_ESM.pdf-17-TDGF1
Genes (21): ALCAM, AP1G2, B3GNT2, C1QL1, CD8A, CHRDL2, CLSTN2, CRHBP, CXCL16, DNER, IL5RA, NCAM2, NPNT, PDCD6, RARRES1, S100A7, SIGLEC5, SPINK2, TCN1, TLR3, VWA2

Column: 12967_2025_7086_MOESM7_ESM.pdf-18-SIGLEC5
Genes (21): ANXA2, APOL1, B4GALT2, CLIC5, DDT, EPHB1, F11, FGL1, FLRT2, GLIPR2, GM2A, LRIG1, MANSC1, NT5E, PSAPL1, PZP, RGMB, RSPO1, SEMA4D, SIGLEC14, TXNDC15

Column: 12967_2025_7086_MOESM7_ESM.pdf-19-NT5E
Genes (25): ANGPTL1, ARFIP1, BOC, CCL15, DECR2, EBI3, ECH1, FJX1, FKBP7, GHR, HRG, IL1RN, LEPR, PCDH9, PEAR1, PLEKHA7, POMGNT2, PSME2, QPCT, REG3A, RMDN1, SERPINE2, SHBG, TMEM190, WFIKKN2

Column: 12967_2025_7086_MOESM7_ESM.pdf-20-IL1RN
Genes (27): A1BG, ADGRF5, APOA5, B4GALT6, CAPG, CCL22, CPNE1, CR2, CTSB, CTSZ, DAPK2, EMILIN3, F5, FOLH1, GPNMB, GRN, GUK1, IDUA, KIRREL2, KLK11, MDGA2, MSR1, NLGN1, NQO2, ROR1, S100A12, TWSG1

Column: 12967_2025_7086_MOESM7_ESM.pdf-21-HIBCH
Genes (21): B4GALT1, CDON, CLMP, CPXM1, CREB3L4, CYB5R2, DNAJB4, EPHB2, ERAP2, FAIM, GAS6, GNPTG, H6PD, MMP7, PCSK1, PDCD5, PDIA5, SFRP1, SPON1, TNFSF13B, TREML2

Column: 12967_2025_7086_MOESM7_ESM.pdf-22-CNTN5
Genes (27): AFM, B3GNT8, BST1, CBR3, CCDC126, CNTN5, COCH, DEF6, GFRAL, GGH, GP1BA, GPC1, LHB, LY9, MGAT4B, MGP, OLFM2, PCDH10, PEBP1, PRSS22, PRSS3, REG4, SELPLG, SEMA5A, THBS3, VIT, VWC2

Column: 12967_2025_7086_MOESM7_ESM.pdf-25-IGDCC4
Genes (27): CALCB, CD59, CHST9, COL10A1, CXCL12, EPHB6, GLO1, GPX7, IL17RD, IL1RAP, ITIH5, LPO, MET, MPO, MXRA7, PCBD1, PLA2G7, PLEKHA1, POGLUT1, POSTN, PPIC, PRTN3, RARRES2, SELP, SLITRK6, SPATA20, TIRAP

Column: 12967_2025_7086_MOESM7_ESM.pdf-26-FCN1
Genes (28): ACAT2, ADAMTS5, AMY1A, CLPS, CRABP2, DSC2, ENO3, EPHA2, FAM3D, FN1, GSTA1, MAN2B2, MMP1, NTM, OBP2B, RNASE1, RNASE3, SCARA5, SCUBE3, SECTM1, SERPINA4, SFTPB, SMOC1, SRGN, TNFRSF11B, TP53I3, TREM1, UROS

Column: 12967_2025_7086_MOESM7_ESM.pdf-27-PLXNA1
Genes (27): AHSG, ART3, C1R, C8G, CR1, CROT, CTSS, CXCL6, ENPP5, ERAP1, GSR, GSTT2B, HS6ST1, HSPB1, LGALS2, METTL24, MMP12, NID2, NQO1, SAT2, SHMT1, TESC, TGFBI, THBS4, TIMD4, UGDH, UST

Column: 12967_2025_7086_MOESM7_ESM.pdf-28-HSPB1
Genes (20): ACP5, ANGPTL3, BDNF, C7, CBLN4, CCL8, CNTFR, FBLN1, GP6, GSTO1, HNRNPAB, KL, LRIG3, NUDT2, RNPEP, ROR2, SH3GLB2, TAPBPL, TNC, TXNDC5

Column: 12967_2025_7086_MOESM7_ESM.pdf-29-CNTFR
Genes (19): CLEC4C, CST4, CTSV, DKK3, GLCE, GRHPR, HEBP1, HSP90B1, HTATIP2, IGFBP7, MBL2, MTHFD1, OLFM1, PLXNC1, RGMA, SERPINF2, SH3BGRL3, TCN2, TIMP3

Column: 12967_2025_7086_MOESM7_ESM.pdf-30-ADAMTS13
Genes (16): ACE, ADAMTS13, CD177, CFHR4, DPEP1, ESAM, FCRL3, FGFBP3, IL36R, MIA, NCAM1, PNLIPRP2, SERPINA1, SERPING1, SIGLEC12, SPINT2

Column: 12967_2025_7086_MOESM7_ESM.pdf-31-PLA2R1
Genes (17): AMY2A, CEL, CLSTN1, CRELD1, CRISP2, CTRB2, ENPP7, EPHA4, FCN2, GMPR, GOLM1, INHBC, KLRB1, MYOC, PCOLCE2, PLA2R1, SERPINA12

Column: 12967_2025_7086_MOESM7_ESM.pdf-32-CRELD1
Genes (18): AMY2B, C9, CD14, CNTN4, CNTNAP2, CXCL1, FAH, FCGR2B, GSTM1, HTN3, ITIH3, KNG1, LECT2, LYVE1, PCSK9, PLA2G2A, ST3GAL6, TSTD1

Column: 12967_2025_7086_MOESM7_ESM.pdf-33-ACP6
Genes (15): ACP6, ANG, BPI, CA6, CTSH, ENGASE, FLRT3, GALNT16, IDH1, IL27RA, LILRA2, NAGK, PGP, STARD5, TXNL4B

Column: 12967_2025_7086_MOESM7_ESM.pdf-34-ENGASE
Genes (16): APOL3, CA10, CLEC11A, CPA4, ENGASE, HHIP, HPGDS, PDGFRL, PLG, PLTP, PLXNB2, RETN, SAA4, SCUBE1, SIRPB1, TFF1

Column: 12967_2025_7086_MOESM7_ESM.pdf-35-MMP8
Genes (17): CNTN2, COL18A1, CRTAC1, EDAR, ENG, HP, LILRB1, MATN3, MDGA1, NME4, NMRAL1, NPTXR, PTGFRN, PTGR1, SEMA3E, SERPINA9, SEZ6L

Column: 12967_2025_7086_MOESM7_ESM.pdf-36-CNTN2
Genes (21): ADAM22, ART4, BCAM, CNDP1, COL2A1, GDF15, GLRX2, ICAM1, IGFLR1, IL15RA, IL6R, LAMC2, LIPN, MAN1A2, PAM, PPIE, PREP, THBS2, UNC5B, VNN2, XXYLT1

Column: 12967_2025_7086_MOESM7_ESM.pdf-37-IL15RA
Genes (21): ADH5, ASAH2, BTD, CCL25, CCL3, CHL1, COMP, ENPEP, FAM20A, FCER2, FGF2, GKN2, HEXB, MLN, REG1A, SEMA3G, SIGLEC9, SLITRK5, SPARCL1, SPOCK3, UBLCP1

Column: 12967_2025_7086_MOESM7_ESM.pdf-38-RNASET2
Genes (16): ADAM23, CD109, CNRIP1, CPN2, CRYZ, ESM1, GPC5, IGLL1, LUM, MMAB, MST1, MTHFS, OAF, PENK, SCARF1, UCMA

Column: 12967_2025_7086_MOESM7_ESM.pdf-39-IL16
Genes (17): ADIPOQ, APCS, ATRN, BTN3A3, C1QC, CD300C, CPQ, DSG2, FCGR2A, GREM1, GUSB, IGFBP3, IL16, MRC2, OGN, POFUT3, SMAP1

Column: 12967_2025_7086_MOESM7_ESM.pdf-40-SMAP1
Genes (21): ANXA11, CAPN2, CHIT1, CHST11, COL15A1, COL6A2, COLEC12, CPOX, CTRB1, DPT, FMOD, FRZB, ITPA, LGMN, LIFR, NAGLU, NFASC, PPIL1, SERPINA10, SWAP70, TNFAIP6

Column: 12967_2025_7086_MOESM7_ESM.pdf-41-TIMP4
Genes (21): B4GALT7, CD33, CDCP1, CNTN1, CPB2, CYB5D2, EGFR, GCA, GSTZ1, LRPAP1, MANEA, NID1, NTN4, NTNG1, PRSS2, QPCTL, SERPINA3, SPINK6, STIM1, TAC1, UNC5C

Column: 12967_2025_7086_MOESM7_ESM.pdf-42-TREM2
Genes (22): ACVRL1, APOF, ATXN3, CD48, CFHR1, CSF2RB, DCLK1, ESD, GFRA2, HSPG2, IL17RA, KLKB1, KREMEN1, LBP, NPPB, PGLYRP1, PLAUR, PLXND1, PMEL, PTPRU, SERPINB8, SFTPD

Column: 12967_2025_7086_MOESM7_ESM.pdf-43-PLAUR
Genes (19): ALKBH3, BDH2, CAT, CD300A, CDH17, CRTAM, DEFB1, EGFLAM, GAA, GLTPD2, GRAMD1C, INHBB, ISOC1, KDR, KLK14, NRP1, PDGFRA, PDGFRB, SMOC2

Column: 12967_2025_7086_MOESM7_ESM.pdf-44-PSMB4
Genes (23): AP1G2, B3GNT2, C1QL1, CHMP2B, COL6A1, CRHBP, CRIPTO, ENTPD5, FAM151A, FUT3, GNLY, IL12B, IL5RA, NCAM2, PDCD6, PTN, ROBO1, SCGB3A1, SHANK3, SPINK2, TCN1, TLR3, VWA2

Column: 12967_2025_7086_MOESM7_ESM.pdf-45-VWA2
Genes (19): ALCAM, ANXA2, CD8A, CHRDL2, CLIC5, CLSTN2, CXCL16, DNER, EPHB1, FLRT2, GLIPR2, NPNT, PSAPL1, RARRES1, RSPO1, S100A7, SEMA4D, SIGLEC5, TXNDC15

Column: 12967_2025_7086_MOESM7_ESM.pdf-46-GM2A
Genes (24): ANGPTL1, APOL1, ARFIP1, B4GALT2, DDT, DECR2, F11, FGL1, GHR, GM2A, LEPR, LRIG1, MANSC1, NT5E, PCDH9, PLEKHA7, PSME2, PZP, QPCT, REG3A, RGMB, RMDN1, SIGLEC14, TMEM190

Column: 12967_2025_7086_MOESM7_ESM.pdf-47-PEAR1
Genes (25): A1BG, ADGRF5, B4GALT6, BOC, CCL15, CTSB, CTSZ, DAPK2, EBI3, ECH1, EMILIN3, FJX1, FKBP7, GPNMB, GRN, HRG, IDUA, IL1RN, MSR1, NLGN1, NQO2, POMGNT2, SERPINE2, SHBG, WFIKKN2

Column: 12967_2025_7086_MOESM7_ESM.pdf-48-CPNE1
Genes (24): APOA5, CAPG, CCL22, CR2, ERAP2, F5, FAIM, FOLH1, GAS6, GNPTG, GUK1, H6PD, HIBCH, KIRREL2, KLK11, MDGA2, PCSK1, PDCD5, PDIA5, ROR1, S100A12, SFRP1, TNFSF13B, TWSG1

Column: 12967_2025_7086_MOESM7_ESM.pdf-49-CREB3L4
Genes (24): B4GALT1, CDON, CLMP, CNTN5, COCH, CPXM1, CYB5R2, DNAJB4, EPHB2, GP1BA, LY9, MGAT4B, MGP, MMP7, OLFM2, PCDH10, PRSS22, PRSS3, REG4, SEMA5A, SPON1, THBS3, TREML2, VIT

Column: 12967_2025_7086_MOESM7_ESM.pdf-51-SVEP1
Genes (23): ANTXR2, C6, COLEC11, DSCAM, FAM177A1, FUT8, HBZ, IL1R2, IL6ST, ITIH2, KIAA1549L, KLB, KYNU, LGALS3, LRP4, POFUT1, QSOX2, RTP4, SERPINB13, SVEP1, TEK, TPST1, VEGFA

Column: 12967_2025_7086_MOESM7_ESM.pdf-53-IL1RAP
Genes (28): ADAMTS5, CALCB, CHST9, CXCL12, DSC2, FAM3D, FCN1, FN1, GSTA1, IL17RD, ITIH5, MET, MXRA7, NTM, OBP2B, PLA2G7, PLEKHA1, POGLUT1, PPIC, PRTN3, RNASE1, RNASE3, SCARA5, SERPINA4, SFTPB, SMOC1, SPATA20, UROS

Column: 12967_2025_7086_MOESM7_ESM.pdf-54-SRGN
Genes (29): ACAT2, AHSG, AMY1A, ART3, C8G, CLPS, CR1, CRABP2, CTSS, ENO3, ENPP5, EPHA2, GSR, GSTT2B, LGALS2, MAN2B2, MMP1, MMP12, NQO1, PLXNA1, SCUBE3, SECTM1, TESC, TGFBI, TIMD4, TNFRSF11B, TP53I3, TREM1, UST

Column: 12967_2025_7086_MOESM7_ESM.pdf-55-UGDH
Genes (6): C1R, CROT, HS6ST1, METTL24, SAT2, SHMT1

Column: 12967_2025_7086_MOESM7_ESM.pdf-56-Unnamed_1
Genes (23): ACE, ADH5, APOA5, B4GALT6, CLSTN1, ENO3, FCGR3A, FCN2, FGFBP3, GSTO1, HHIP, HIBCH, HSPB1, INHBB, MTHFS, NME4, PCBD1, PDCD5, PLEKHA1, REG4, SHMT1, SPATA20, SVEP1
